Source: Rummagene, which extracts columns of genes from supplementary tables. Genes are given as human symbols even where the study used another organism, and not in the table's order.

Genes (12): ARHGAP29, FMR1, GAPDH, GRSF1, ITPRID2, KDM6B, MADD, NELFA, NFIB, NR3C1, PRR7, XIAP
Column: ol-22-02-12885.nxml--Target
Caption: for lncRNAs (or mRNAs) and miRNAs, respectively. The PCR primers used are shown in **Table I**  Primer sequences used for reverse transcription-quantitative PCRLOXL1-AS1miR-377-3pmiR-524-5pmiR-526b-5pmiR-3614-5pmiR-18b-5pNFIBNR3C1GRSF1PRR7MADDARHGAP29SSFA2KDM6BXIAPFMR1NELFAGAPDHU6

Paper: PMC8258629
